Paper: PMC6770105
Source: Rummagene, which extracts columns of genes from supplementary tables. Genes are given as human symbols even where the study used another organism, and not in the table's order.

Column: ijms-20-04460.nxml--Gene
Caption: analyzed genes was observed in tumor tissue compared to adjacent tissue (p < 0.0001; **Table 1**)  Expression levels of miRNA biogenesis genes in colorectal cancer (CRC) and their correlation with clinical-pathological features of patientsADARADARB1DDX5DDX17DDX20DGCR8DICER1DROSHAEIF2C1EIF2C2EIF2C3EIF2C4GEMIN4LIN28APOLR2ATARBP2TNRC6AXPO5
Genes (18): AGO4, GEMIN4, DDX17, AGO1, AGO2, TARBP2, DDX20, AGO3, DDX5, ADAR, TNRC6A, DGCR8, DROSHA, ADARB1, LIN28A, XPO5, POLR2A, DICER1
